Gene lists read by software from the paper's tables and supplementary files (Rummagene). Names were converted to human gene symbols, whatever the organism studied; row order is not kept.

Genes (784): C1R ERGIC3 ZC3H12A AUP1 IVL FAF2 CALR RHOA NNT CYB5A SRP68 HSD17B12 TIA1 PDIA6 LRRK2 PNKD ELANE CRHR1 PPIB SERP1 ITPR1 SQSTM1 VCL EIF2AK4 LPL ZDHHC6 UBL4A MAPK1 RRBP1 SAR1B AKAP9 DMD STIP1 PRDM10 DNAJC10 DPM1 PLN UBE2K CD36 PSEN1 TMEM214 NPY U2AF1 INS TRAPPC2 PRKN EBP TAP2 LEP ERMP1 SEC61G POMC ARL6IP1 ARSA PRKCSH TH PPP1CA HERPUD1 COL9A2 BET1 NGLY1 DUSP19 MAPK8IP1 OXT RUNX2 PRL CFTR RAB1B SNAP25 AGR3 HSD17B10 MCL1 EIF2AK3 AKT1 HP FOXO3 NFE2L1 MYC HLA-DRB1 UBE2J2 GABARAP ANXA5 DYSF ATF4 RYR1 CAV3 ARSH TMX3 GSTM1 IGF2BP2 KTN1 NQO1 TEX264 INSIG1 NOS2 TARDBP RTN1 PKD1 CAPN2 SEC23B BAG1 CTSK PTH SHISA5 ATF3 ADRB2 RAB10 USP19 WNT1 PXN KCNH2 MTTP PRDX5 DNAJB9 SREBF1 IREB2 DNAJB1 TMX1 ANK2 DERL2 FGFR3 PDCD6 PKD2 GCG TOR1A TMCO1 JUN LMAN1 COPA RYR2 TMCC1 DNAH8 TMEM43 TXNIP PRKCD CR2 CASQ1 AQP11 PML ACTC1 CCND1 NOTCH1 CAPN1 TYR SEC61B SLN SSR3 SLC37A4 BAX UFM1 PARP1 EPM2A PINK1 SCAMP5 ALOX15 PPARG PRDX1 VAPA HLA-DRA MPO VCAM1 RPS27A CP ATXN2 LGI4 STING1 BSCL2 TFEB MDM2 SSR2 F9 RAB1A DSP SYVN1 AGTR1 GFAP NOS1 EDNRA HSP90B1 UBQLN1 TGFB1 SCD LDLR MAP2K1 ALG11 ERLIN2 MYOC MAPK3 ENO2 MAP2 CASP2 BCL2L1 CALHM1 HSPA9 GSR ELAVL1 TXNDC5 COL9A3 TERT SERPINH1 SLC2A1 CEBPB G6PC1 G6PC3 PPARGC1A GATA1 CASP12 SERPINE1 KDELR2 TP53 TLR9 ALG1 TFRC PON2 PTK2 TMBIM6 EIF2AK1 CTNNB1 CDKN3 POR MGAT5 GJB2 JPH2 DNAJC3 CDK5 DNAJB2 ATP2A3 PTGIS LMNA RAB2A BECN1 TF HLA-B SAR1A EDN1 F2 TG TRIB3 SELENOS HSF1 SCN4A ERN1 MAPK8 AVP IAPP GOSR1 JPH4 SNCA CYP1A1 CD8A NPPB SCAP STIM1 GABARAPL1 MYH6 TXN SGPP2 PRKAA2 CREB3 SPAST CLGN DDOST RB1 LNPK CTSB OSBPL8 SCFD1 PTPN11 KRT14 BRCA1 PRNP HSPA5 BCAP31 APOE IL10 G3BP1 TRIP11 SEC31A UFL1 GBF1 SCN2A SLC8A1 TGM2 ATP2C1 SPP1 HLA-DRB3 PTGS1 CRP EPO CKAP4 CD40 SP1 MMP9 SURF4 ERO1B DHCR24 KCNE1 CLU RNF5 CANX RTN4 SEC11A TRPM4 ACE MAPK9 H6PD SEC61A1 EIF2S1 PLA2G6 DERL1 G6PD EGR1 GPER1 GJA1 SEC62 COL1A1 MGST1 PDIA3 HTT COMP SLC6A4 XBP1 MAPK10 CTSD FN1 PDIA4 ERLEC1 HSP90AB1 ERLIN1 DNM1L ITPR2 ECPAS SEC24B SCG5 DNAJA1 GPR37 CDIPT RSAD2 EDEM3 MFN2 DPM2 GPX1 UBE4B FKBP5 ABL1 SERPINA3 CASP4 YKT6 C1S CLCN1 KDR BSG CCDC88B HSPA1B NR3C1 ATXN3 CACNA1C TRPV4 ESR1 TOR1B CNGA3 SGK1 GBA1 HEXA EGFR SFTPC ERP44 TNF ERP27 KPNB1 FOXRED2 ITPR3 SEC24C CXCL8 ERP29 CDKAL1 DDRGK1 BMP2 MANF ERGIC2 HSPD1 PTEN SRC GSTP1 EIF2AK2 CALM1 ERAP2 CSTB SSR1 BAG6 TNFSF11 ABCC8 FOS FAS TTPA RPN2 CRH HSPA1A SELENOF PSEN2 HIF1A NPLOC4 BCL2L11 MATN1 CASP3 MAPKAPK2 CPQ COPB1 UBXN4 BBC3 ADAM10 HSPA8 CRYAB AFP CDKN1A SEC16A DCN VDAC1 STX18 UBE2D1 TNFRSF10B GLA ALB UBXN8 SEC23IP ALG2 TMEM33 GPT CDH2 DHCR7 RAB6A CHERP RELA GUSB TMED2 APEX1 TRIM13 RNF186 RNF139 LMAN2 TCF7L2 TLR4 PTPN1 DES FASLG GET4 RBX1 TMEM208 GORASP2 JPH1 NCK1 TMTC3 YOD1 ICMT KNG1 SHH TRAF2 TXNDC12 MAP3K5 CREB3L1 WFS1 TFG MTOR VEGFA ERAP1 FOXO1 GP6 NLRP3 ERN2 STAT3 TMEM117 BGLAP AIFM1 RER1 FABP1 HSPB1 BACE1 ZFAND2B CCDC47 PIEZO1 ESYT1 SELENOK PSMD2 TRPC1 OSBP CAT COG7 TAP1 DDIT3 VIM TMED4 GANAB TTR ALG13 BAK1 ATM MMP2 BCL2 FKRP PMM2 SCN5A SERPINA1 CIB1 ARSG MIA2 ELN IFNG MYH7 FURIN CANT1 AGR2 JKAMP SEC23A CYP1A2 VCP CASP8 CYCS RPN1 GAPDH DNAJB12 UBAC2 SIRT1 CD4 UGGT1 STBD1 ATF6 NPC1 UBE2G1 PPARA CYB5R4 TAPBP HSPA4 SGPP1 C9orf72 CES1 ADIPOQ SEC31B ITGB1 EMD AMFR UBE2D2 CISD2 UBE2G2 MAN2A1 CUL1 COL2A1 HMGCR SOD2 COL1A2 ALG3 DSC2 IGF1 NUPR1 CAMK2G PARK7 UFD1 ACAN SESN2 APAF1 TMED10 DMPK EIF4E RYR3 FLNB FKBP10 VWF P4HTM SEC22B CREB3L2 RCN2 STT3A TTN CYP21A2 ITIH4 THBS1 GET3 SDF2L1 RCN1 STARD3 DNAJB11 SIGMAR1 TMED9 MAPT HLA-A FICD RNF185 COL10A1 HTRA2 UBB CYBB TNFRSF1A MAN1B1 KEAP1 DSG3 PON1 CYBA CXCR4 HSD11B1 SOX9 EEF2 CPT2 ESYT2 EEF1A1 PDIA2 F8 PIK3CG PRKCA TPP1 SET TUSC3 MARCHF6 CASP9 MAN1A1 SLC26A2 HSPA2 AIF1 ATF6B MAP2K7 MBTPS1 INSR COL9A1 CYB5R3 XDH VAPB GOLGA2 CRYAA CCR6 TRPC4 IL1B CREB1 STX17 ASPH HMOX1 SEC63 SGTA NOX4 FMR1 SIL1 CCL2 DAB2IP SKP1 ADAMTSL1 CAV1 NOTCH3 PIGN UBE2D3 CASQ2 RAC1 SREBF2 FBXO6 PCSK9 SRPRB VKORC1 UBA52 PPP1R15B BOK TOMM40 SERPINC1 LPIN1 CREB3L3 IL7 TRDN UBC ORMDL3 JUP NFKB1 COMT OPA3 AGER CALR3 IGF2R GOLPH3 OS9 EGF TMED7 HM13 NSFL1C PRKAA1 KCNJ11 RTN3 MAP1LC3B SERPINA2 RNFT1 ORAI1 JPH3 HSPH1 HYOU1 CACNB4 ICAM1 SERPINA7 APOA4 DRD5 SVIP HFE HSPA6 TNFSF10 SELENON FUS GSK3B UBQLN4 PRDX4 MAPK14 RPSA UBE2J1 TRAM1 HSPA1L HMGB1 BRSK2 DSPP NGF SRPRA HSP90AA1 LIPC PSMA5 CYP2E1 NHLRC1 MAP1LC3A NR3C2 TLR2 UGT1A1 EDEM1 SSR4 SERP2 FKBP14 BNIP1 MATN3 PPP1R15A ATP2A2 NFE2L2 STUB1 IER3IP1 CACNA1S SOD1 UGGT2 EDEM2 ATP2A1 P4HB FPR2 SHC1 CREBRF TGFB3 INPP5K APOA1 CST3 CLN3 SERPINI1 CERT1 STAU1 PKP2 M6PR BDNF NLRP1 USO1 CASP7 UBQLN2 DPAGT1 SOAT1 OSBPL3 CDK1 KCNQ1 SEC13 ACP1 NOS3 DERL3 DSG2 PIK3R1 APP MOGS NCK2 APOB SEL1L RHBDD1 TMEM259 KDELR1 RECK MBTPS2 IL6 CDC42 LRP5 QDPR HSD11B2 ERO1A PLOD2 PTGS2
Column: DataSheet1.XLSX-Supplementary_Table_2-Supplementary_Table_2_ER_stress-related_genes_with_a_relevance_score_of_not_less_than_7_total_number_of_genes_787
Caption: Click here for additional data file

Genes (6): CDK1 SQSTM1 G6PD PON1 SGK1 PPARGC1A
Column: DataSheet1.XLSX-Supplementary_Table_3-Supplementary_Table_3_The_coefficients_of_six_ERGs_in_this_model; DataSheet1.XLSX-Supplemental_Table_7-Supplemantal_Table_7_Primer_sequences_used_in_this_study; DataSheet1.XLSX-Supplemental_Table_8-Supplemental_Table_8_Antibodies_used_in_this_study
Caption: Click here for additional data file

Paper: PMC9197218
